Source: Rummagene, which extracts columns of genes from supplementary tables. Genes are given as human symbols even where the study used another organism, and not in the table's order.

Genes (5): EPCAM EGFR SCGB2A2 EPHB4 ELF3
Column: 1756-8722-2-24.nxml--Primer_name

Paper: PMC2712470
